Paper: PMC9232580 (part 3 of 4)
Source: Rummagene, which extracts columns of genes from supplementary tables. Genes are given as human symbols even where the study used another organism, and not in the table's order.

Column: 41467_2022_31388_MOESM7_ESM.xlsx-DNBelab_C4_Retina-gene
Caption: tissue ranges from 1527 cells (subfornical organ) to 32,888 cells (liver), representing 0.69% and 1**4**  Supplementary Data 4
Genes (192): PTPRF, PDC, KCNJ14, ANKS1B, PCBP4, UCHL1, INA, GNB3, GNB1, CRMP1, SCG2, CELF3, GRIK1, VOPP1, EEF2, TULP1, GABARAPL1, EDIL3, CDHR1, MAP3K5, NPTX1, RHO, PDE6A, NXNL1, NCAM2, SLC25A6, PLA2R1, GABRA1, UTRN, FAIM2, LNPEP, HSPB1, BEST1, RALGPS2, PLPP2, RAB2A, NEFL, MT-ND1, ZFHX4, SLCO5A1, C3, SERPINA1, UNC13C, ACSL3, ZNF804B, GRK7, VIM, PLEKHA2, MT-ND5, PRPH2, ZNF827, GRIA2, CNGA3, GNAT2, PLCB4, MFRP, MGARP, KIAA1217, LAPTM4B, ACAP2, MAK, CAMTA2, AIPL1, SLC24A3, TOB2, STARD7, PTGDS, PDE6B, THRB, MPP4, HLF, GNAS, SLC24A1, SYT4, UNC119, CNTN4, SPOCK1, EDF1, ANKIB1, ARR3, RD3, TUBB2B, SLC6A9, JAM3, C14orf39, CELF4, LUC7L3, LSAMP, PAK3, AP2M1, RNF149, SLC4A10, GLUL, KIAA0408, PGK1, STMN3, DNM3, CXCL14, LIMA1, BIRC3, RYR2, SGIP1, RTBDN, PEX5L, CLUL1, MAP1A, KCNB2, CNGA1, ITGA2B, CEP290, ELOVL4, CADM3, OSBPL6, GUCA1B, SLC6A1, HTRA1, ST6GAL1, CA2, RP1, LRTM1, CC2D1B, RCVRN, EPB41L2, PGAM1, ELOVL2, MT-ATP6, PTPRD, GNGT1, CNGB3, CALY, ITPRID1, KCNMA1, PMM1, TRIO, IMPG1, PLPPR4, MAPT, GLUD1, ROM1, KIF5C, GOT2, THUMPD3, SIX6, SCN1A, ADAMTS3, SV2A, CALM1, MYO5A, CRX, AFF1, SFRP2, NRXN1, B3GAT1, CPLX3, GRIA3, CCSER1, SLK, FRMD4B, MT-ND3, NDRG4, MT-ND4L, ZNF804A, PAX6, CRABP1, RDH12, PDE6C, MCTP2, CLU, MT-ND4, APBA3, CALB2, SAMD11, STN1, NRCAM, CALD1, KCNAB1, FMN1, MT-ND2, PLXDC2, KIF4A, HCN1, TIGD4, ATP1B1, GNAI3, CCNI, MAP9, SEMA6D, PCSK1N, EEF1A1, GNAT1, DMD, SAG

Column: 41467_2022_31388_MOESM7_ESM.xlsx-DNBelab_C4_Spleen-gene
Caption: tissue ranges from 1527 cells (subfornical organ) to 32,888 cells (liver), representing 0.69% and 1**4**  Supplementary Data 4
Genes (278): EZR, ARHGAP24, CD36, FCHSD2, ITSN2, DIP2B, TRAPPC8, VIM, DGKZ, ATG16L1, SERPING1, SMCHD1, ABLIM1, RAI14, IL33, KIAA1217, PECAM1, AOPEP, TUT4, CADM1, CDC42BPB, SNX22, TPM1, JAK3, TUT7, BANK1, MSMB, YLPM1, EGFL7, SMARCA2, OGT, C1QC, MTMR14, MYLK, ABCC5, FMNL2, LIMD2, SAT1, COL5A1, CIART, CD93, UTRN, EMILIN1, IRF8, NR1H3, REV3L, MT-ND4, RNF149, PTPRB, QSOX2, TBC1D5, ARHGAP15, GPIHBP1, SEPTIN6, CHD7, MICAL1, BTBD3, APOA1, NISCH, PDGFRB, ADA, CD2, RABGAP1, NIBAN1, KLRK1, GLUL, ZNF292, TRIO, C7, LRRK2, ELL3, MALT1, CXCL12, SHTN1, SPIC, ITGAM, PLK2, ZNF318, SLAMF8, FGD2, FER, MYCBP2, C1QB, AFAP1L1, PLCB2, WDFY3, FLT3, PHLDB2, FHIP1B, MDN1, RAB7B, FERMT2, CHP2, SYNE2, LIMCH1, EXOC6B, CCDC88A, NHERF2, TMEM131L, SYK, LAT2, SYNPO2, CDH5, ADGRG6, UPF2, GRK3, A2M, CCDC50, MT-ND1, NEBL, HLA-DRA, INPP5D, NOP56, SLC25A29, DIAPH2, MBNL1, REV1, ATP5F1A, CDC42BPA, METTL25, SRSF2, PTPRE, TAL1, HMCN1, ARHGAP30, ADGRF5, MEF2C, CLNK, NCOA4, TOP1, AFMID, FLNA, NR2F2, CST3, COL4A2, FCHO2, SEMA4A, CSF1, CDK14, AGRN, ITM2C, FCHSD1, CLU, MEIS1, PTPRC, CD19, PRKCB, HMOX1, RRBP1, SNRK, SMC6, KDR, SP110, ASAP1, IRF5, FNBP1, ACKR1, XCR1, MT-ATP6, ID2, BMP1, AP2A2, S1PR1, STK17A, PKD1, PELO, SERPINH1, ARAP3, OSBPL1A, CD163, CD34, TRPV2, ARL6IP1, SEPTIN11, P3H2, TCF7L2, VCAM1, PARD3B, RASSF4, FYB1, COL6A1, NSMF, PEAR1, C1QA, ITGB2, THSD7A, ATP1B1, GRN, CALCOCO2, PLCG2, C4A, AHI1, PREX2, APP, MNDA, CFP, PNKD, HSPB1, TRIP6, CIITA, TMSB10, ATP8A1, DOCK5, SDCCAG8, NBEA, NOTCH4, PAX5, HELLS, ROBO4, IRF7, MMRN2, SMAP2, SYT2, ITPR2, TNS2, PTPRS, MADD, MATCAP1, COL19A1, CTSD, SMG1, SPTBN1, AIF1, MLLT6, NAGK, ROCK2, ANPEP, CD40, COL3A1, TMEM131, BAZ2B, MYO1F, LDB2, MGAT4A, RALGPS2, UBASH3B, NFKBIZ, RENBP, BRD9, CSF1R, PACSIN2, SMC4, SCARB1, CHRNB1, ITGB7, NET1, LYST, TENT2, ARHGAP17, EPB41L2, MT-ND2, DST, TSC22D1, PTPN13, ARL8A, DAB2, IRF2, RBMS3, MT-ND3, TIMP3, LCP2, COL18A1, MACF1, SLC11A1, ITGA1, WDFY4, ITGA4, PARD3, LUZP1, ATP2B1, C6orf62, CALD1, TLE4, CTSZ, CHD3, ARAP2, TCOF1, RIMS2

Column: 41467_2022_31388_MOESM7_ESM.xlsx-DNBelab_C4_SubfomicalOrgan-gene
Caption: tissue ranges from 1527 cells (subfornical organ) to 32,888 cells (liver), representing 0.69% and 1**4**  Supplementary Data 4
Genes (296): TRPC4, AGT, SLC1A3, SAT1, CCDC50, CYBB, SDC3, SEMA5A, CLDN11, GPR17, FYN, HAPLN2, QDPR, MAL, ABCA9, KANK1, SETD5, TBC1D32, SPARCL1, DAPK1, MRC2, ERMN, BCAN, BICD1, PTPRZ1, PTPRD, TMEM26, WASHC4, GAD1, CSPG4, FHOD3, B2M, ANLN, FIBIN, VCAN, CALY, ZFP36L1, TRPM3, CTNND2, FOCAD, CSPG5, S100A14, NDRG4, GNAL, ZDHHC9, HERC6, GRIN1, GPR37, ZNF532, TMEM100, ABLIM1, GFAP, CLSTN3, RYR2, PKDCC, PDGFRA, FABP7, GJA1, NOVA1, MARCKS, CST3, ECE1, CCDC85A, MED12L, DOCK2, SNX22, TMEM144, SOX6, ARPP21, CSF1R, PLTP, CCP110, CELF2, FADS2, AIF1, CX3CR1, RABGAP1L, SHTN1, ZNRF3, SLCO1A2, C1QA, CAMK2A, ENPP2, PADI2, ROBO1, RNASE1, FGF12, ETNPPL, TTLL7, SRGAP1, PCDH9, SERINC5, NTM, RNF128, NYAP2, MYO10, CPE, PEG10, NR2F1, APBB1IP, ATP1A4, STMN2, LFNG, MTUS2, CYTL1, NT5E, NRXN3, TNR, LY75, S100A1, DLGAP1, NCAN, RIPOR2, MEF2C, TAGAP, P2RY12, LUZP2, SLC7A11, PLD3, MGST1, MIDN, AGAP1, SNAP25, MBP, SLC44A1, MYT1L, DTHD1, MT1A, SCD, NCDN, GLUL, ZFYVE16, GNAS, C3, CTSD, TSC22D4, TMEM47, LHFPL2, GAD2, ADIRF, ALOX5AP, DIPK1A, MAG, RIMS1, DPP6, PLLP, APLP1, MT3, ATP1B1, MPZL1, VIM, SERPINE2, EPN2, KNDC1, APOD, RHOBTB3, SLC1A2, SELENOP, SOX8, RAB3A, ADORA3, ETV1, GOLGB1, ST8SIA3, OSBPL6, VSTM2L, ARAP2, SPOCK2, S1PR1, VSNL1, AQP4, INA, EXOC4, LRRTM3, APOE, MX2, ATP2A2, CRYAB, ZCCHC24, GABRB3, UCHL1, GHSR, TTYH2, SCRG1, NSG2, ITGA9, GRIA4, PBXIP1, CD9, SLC32A1, SLC6A20, NDFIP1, SPP1, PREX2, SV2A, CERS2, PLPPR4, CALCR, RAMP3, MMP16, CNKSR2, GRIN2B, CADM2, TYROBP, CNP, SPARC, TMEM130, FKBP5, FGD2, NSG1, CLU, PLP1, FYB1, REV3L, PLEKHH1, ALDOC, SEZ6L, OLIG1, PTPRC, ACAP3, NEFL, GOLGA4, CD53, NEGR1, VXN, MOG, MEF2A, SAPCD2, DOCK8, RBFOX2, ENO2, GPHN, ITGB2, NDRG1, OPALIN, OGFRL1, PPP1R14A, TNFRSF1B, ACSBG1, SYT1, SLC4A7, ITGAV, IFI6, TF, RBFOX1, EPHX1, C1QC, GALNT18, PRKCE, CAMK2B, SYT7, FRMD4A, PIGS, TXNIP, GRIA2, TCAF1, CACNA1B, TREM2, CA2, SLC26A11, LRIG1, PPP3CA, DNAJC5B, SAMD9, INPP5F, SULT4A1, GLUD1, SLC14A1, C1QB, NPTN, TSC22D1, MRPL55, TNK2, DIRAS3, EPB41L2, CSMD3, PDE4D, DMD, DLG2, PLA2R1, NOL11, CAMK1G, LAT2, SCN3B, CALM1, MAPK10, UGT8, NDRG2, EDIL3, CIT, F5, THY1, LRATD1, SLCO2B1, CACNG8, TST

Column: 41467_2022_31388_MOESM16_ESM.xlsx-Human-regulatoryGene
Caption: conserved TFs were identified for microglia functions such as SPI1 and IRF8 (Supplementary Data **13**)  Supplementary Data 13
Genes (34): IRF8, CCDC88A, SON, MEF2A, ZFHX3, NFE2L2, ZFP36L2, FOS, BCLAF1, ATF4, SFPQ, FLI1, LITAF, YBX1, JUN, ARID1A, ZEB2, KLF6, ELF1, MAF, FOSB, HMGB1, NR4A2, IKZF1, ZNF706, EGR1, SUB1, PLEK, CSDE1, ZFP36L1, NR4A1, MEF2C, CNBP, TAX1BP1

Column: 41467_2022_31388_MOESM16_ESM.xlsx-Human-targetGene
Caption: conserved TFs were identified for microglia functions such as SPI1 and IRF8 (Supplementary Data **13**)  Supplementary Data 13
Genes (601): TMED9, GPR34, PYCARD, FCGRT, COX7A2L, CLTA, OS9, ITM2B, MYL6, LMBRD1, DDX3X, SNX3, KLF6, CHMP2A, SKIL, NFE2L2, SEC11C, SRSF3, SLC3A2, TYROBP, KDELR1, SUCLG1, PSMB4, SLC38A2, RPS11, CDC50A, RDX, RPL13A, NDUFS4, SLCO2B1, IL6ST, NFE2L1, PFDN5, UBE2L3, BIN2, C3AR1, EIF3H, NDUFB4, CTSC, C1QB, PSME1, RAB8B, ARF1, CWC15, RPS10, APBB1IP, SEC62, CD63, MFSD1, NPM1, UBC, RPS26, MACF1, SRSF5, RPL34, RPS23, NUCKS1, RAD21, TRAM1, SF1, PPIA, RPS18, TECR, RPL7, TUBB4B, CLIC1, GMFG, WSB1, CD83, ATP6V0B, MATR3, DOCK4, BRD2, ARL6IP5, PAPOLA, CCT8, LY86, VDAC2, HSPA5, TSC22D3, RPL5, PEA15, ENTPD1, MERTK, VMP1, DHRS7, CTSA, NAGA, TMEM9B, AIF1, SH3BGRL, SNX2, SMARCE1, RPL18A, RTN3, MTSS1, CTNNB1, DNAJA1, IVNS1ABP, RPS27A, RNF13, IER3, BCLAF1, DYNC1I2, NCKAP1L, GNG5, HNRNPD, RPL22, WASF2, KMT2E, TMBIM6, HSBP1, YPEL5, ERP44, SORL1, MGAT1, REEP5, VAPA, EIF3J, PNRC2, LAMP1, RPLP1, CORO1A, BLOC1S1, PDIA4, RPL26, EIF5, C1QA, ADCY7, LITAF, ACAP2, ATP6AP2, PPP1CA, BLNK, DUSP6, PTMA, SNX13, EEF1D, AXL, CREG1, BIN1, BTG1, GPX1, PRR13, CNDP2, UBB, NR4A2, RPS3, FAM32A, ODC1, PDIA6, P2RY12, SNW1, EEF1A1, MAPRE1, EIF4E, ISCU, MSL1, HNRNPH1, LUC7L3, RGS2, RPL12, CYBB, ARL6IP1, ATP2C1, IL6R, ADAP2, GABARAPL2, GLUL, MARCKS, FLI1, RIN2, PSAP, CANX, SPRED1, DAZAP2, MTDH, NDUFB10, PSMA7, ERP29, EIF1B, PAFAH1B1, FCER1G, SLC25A3, SLC8A1, SKAP2, DAD1, ACTG1, IKZF1, CHCHD2, MSN, SRSF7, SOD1, TAGAP, HEXB, LAMP2, APP, SMARCA5, UBXN4, SAT1, PSMC2, IK, TBXAS1, RAB31, SALL1, TMED10, PRKAR1A, PDAP1, PUM2, MEF2A, ACTB, TCF4, CALM1, SLC25A5, EIF4A3, RGS10, NR4A1, HSP90AA1, JUN, TLR7, HSPA8, P4HB, U2SURP, YWHAB, SAMSN1, CCT4, RTF1, HERPUD1, CD81, RPS8, ADAM10, MCL1, IRF2BP2, FRMD4A, CD14, GPX4, PAIP2, KCTD12, ZEB2, TMEM50A, RPL27, TAX1BP1, TLN1, KRTCAP2, TREM2, COPA, RPN1, SPCS1, CNPY3, GALNT1, GTF2B, RPS5, RNASEH2B, INPP5D, P4HA1, OAZ1, CALM3, P2RY13, SSR2, ZFP36L1, LGMN, PCBP1, TNRC6A, RAC1, LAPTM5, G3BP1, TIMP2, CAPRIN1, CALR, UBL3, EMC7, SSR1, RPL11, LIPA, COX8A, ARPC5, COX6C, ARHGAP12, SUMO1, TM9SF3, CTSZ, PRDX2, NDUFA11, TM9SF2, DDX17, PCNA, EIF3F, EGR1, SRI, PTTG1IP, RAB2A, SERP1, PCMT1, WDR1, AHSA1, NDUFA8, DUSP1, NDUFV3, PABPC1, PICALM, SLC1A3, GRN, PRKCB, ZFR, PLXDC2, ZFAND5, SUB1, SKP1, ETFB, TGFBR2, MORF4L1, RPL8, CDC42, APOE, SLC4A7, NUCLEOLIN, TIA1, CD53, LAP3, CACYBP, PTPRC, RAN, EIF2S2, CLTC, RPLP2, PPP2CA, ZFAND6, PNN, RSRC2, RPL35A, HSPD1, EVL, RPL10A, LYN, PTAFR, NDUFC2, TPT1, GM2A, GNAS, SFPQ, CAPZB, RPS19, UBA52, PDIA3, EIF3E, SYNGR2, LASP1, NDUFB7, SCARB2, CSF1R, ATP1A1, VCP, CAPZA1, MAF, PSMD7, SLC7A8, EIF5B, HSP90AB1, TALDO1, PPP1R12A, LMAN1, C1QC, SDHB, RPL36AL, KLF2, SRRM2, TCF25, MRFAP1, TMEM60, RBX1, COX6B1, DNAJB1, TMEM59, CDC42SE1, MAT2A, HNRNPH3, B2M, SSR3, KLF3, RPLP0, ELF1, YWHAH, SPCS2, NDUFB9, NONO, RAB14, TPM3, RPS21, ITGB1, SMDT1, ZRANB2, HNRNPK, YBX1, BASP1, MTPN, CTSB, DPYSL2, SF3B1, PLD3, ARPC2, ACTR2, HM13, SSR4, SRGAP2, KPNB1, GADD45B, PLEK, ATP6V1G1, SEC11A, CX3CR1, SRSF11, GNS, BCAP31, RB1, PSMB1, ACTR3, STX7, PFDN2, OSTC, GRB2, NDUFA12, RPS9, PNRC1, SDCBP, MT-ND5, RPL35, OSTF1, SRRM1, SELPLG, RPS20, NDUFS7, FAU, IFNGR1, ATF4, DYNLL1, NDFIP1, DYNLRB1, ARID4A, CYFIP1, RPL37A, EIF4H, SERBP1, GATM, HNRNPM, IRF8, RPL36, CSDE1, EVI2A, PLD4, ARF4, TXNIP, THOC2, TMEM147, NDUFB11, GOLGB1, LCP1, HNRNPL, NPC2, ALOX5AP, MDH1, GNB1, ATP1B1, RHOA, VDAC1, MYH9, RBM25, ARID1A, KHDRBS1, PTP4A2, RBM39, RGS1, HNRNPU, PA2G4, NCF4, FSCN1, CD74, PSMD14, CST3, BZW1, SERINC3, TSPAN3, DOCK8, PRPF40A, HNRNPA2B1, NOP10, SEMA4D, EEF1B2, GNAI2, RPS17, ARGLU1, EIF4G2, RPL31, ZFP36L2, TMED2, CYBA, PRPF38B, MAT2B, ATP2B1, DDX5, CSTB, HINT1, BRI3, PSMB2, GAPDH, MYCBP2, RPS6, CALM2, RPL18, IMMT, RPS13, TBCB, CELF2, RTN4, ZCRB1, NDUFS8, CD180, RAB1A, SEPTIN7, NPTN, TMCO1, CFL1, YWHAE, SRSF10, CIRSR, RPS27, ARHGDIB, COX4I1, PPT1, EEF2, FAM120A, CCT5, DDIT4, EIF3D, TUBB, EIF3K, CLK1, SNX5, TMBIM4, CTSS, HMGB1, MBNL1, FUS, PIAS1, RABAC1, LPCAT2, RBPJ, ATP6V0D1, ZNF706, FMNL3, RPL3, SLC9A9, VPS29, CKB, PPIG, TRA2B, BTG2, M6PR, SEC61B, ITM2C, PSMC5, HSP90B1, ITGB2, CD37, CCDC88A, CYRIB, SYF2, ID2, PSENEN, YWHAG, COTL1, ZFHX3, SERF2, RABEP1, HAVCR2, MEF2C, CAPZA2, RPN2, ARHGAP21, SMAP2, RPS15, UQCRB, QKI, DOCK10, RPS3A, CCT2, ASAH1, RPL32, NDUFA13, NEK6, RPS12, RAB7A, RPS4X, PNISR, RBM5, EIF1, HPGDS, SRP14, NEDD8, PPIB, RAP1A, COPS2

Column: 41467_2022_31388_MOESM16_ESM.xlsx-Macaque-regulatoryGene
Caption: conserved TFs were identified for microglia functions such as SPI1 and IRF8 (Supplementary Data **13**)  Supplementary Data 13
Genes (26): LITAF, KLF6, HMGB1, ZFP36L2, ELK3, CCDC88A, ZFP36L1, YBX1, CSDE1, ZEB2, SPI1, MEF2A, MAF, ELF1, SUB1, IKZF1, MEF2C, PLEK, BCLAF1, NFE2L2, FLI1, ZFHX3, IRF8, TAX1BP1, SFPQ, ARID1A

Column: 41467_2022_31388_MOESM16_ESM.xlsx-Macaque-targetGene
Caption: conserved TFs were identified for microglia functions such as SPI1 and IRF8 (Supplementary Data **13**)  Supplementary Data 13
Genes (470): RPS20, PTAFR, KRTCAP2, PPP3CA, FUS, RAP1A, NDFIP1, RIN2, SKP1, RPS27A, GNB1, SUCLG1, CD81, ASAH1, ABR, UNC93B1, CAPRIN1, RPL27, YWHAH, CTSC, SF1, EIF5, PEPD, CX3CR1, SLC1A3, DOCK8, WDR1, NFE2L1, PTPRC, APOE, FRMD4B, CREG1, MRFAP1, SMDT1, RAB14, SEMA4D, KDELR1, TUBB, PAPOLA, ZFHX3, P4HA1, NPTN, PPT1, HM13, TMEM131, CD14, C3, BRI3, UBXN4, KHDRBS1, GNS, CCT5, PDIA4, PFDN2, CWC15, HSP90B1, NIPBL, CDC42, BRD2, CNPY3, ACTR3, TAX1BP1, SEC62, RNASEH2B, FLI1, TPM3, RDX, RB1, PPP1R12A, ITGB2, RTN3, DYNC1I2, BRD4, SRSF3, CYBB, PRKCB, CDC50A, CNDP2, SRGAP2, ACTG1, TMED2, EIF3F, MATR3, RPS27, HNRNPK, NCF4, BZW1, BTG2, LMO2, FAM120A, SLC4A7, SIPA1, UBL3, RAB2A, HNRNPA2B1, CORO1A, GPX1, MAT2A, CYBA, CACYBP, FMNL1, SFPQ, IK, PRPF40A, RAD21, GNG5, HPGDS, SCARB2, ACAP2, UBE2L3, PPP2R5C, RAB7A, APP, SRSF11, IL6ST, NFE2L2, VAV3, TMEM147, SRSF7, DYNLRB1, PPIB, PSMB4, PREX1, ATP6V0B, SDF4, RSRC2, SSR4, EIF4H, IFNGR1, SAT1, TSPAN14, CELF2, MYL6, TCF4, YWHAG, SLC9A9, CCDC88A, SKAP2, RPL13A, CTSZ, SPRED1, TM9SF3, PACSIN2, LAPTM5, CD53, JUND, PRPF38B, CHCHD2, P2RY12, ITM2B, CD63, LGMN, ATP6AP2, COX6C, SORL1, IKZF1, NUCKS1, MORF4L1, OSTF1, AIF1, GPX4, EIF4G2, RHOA, SPI1, PAIP2, SOD1, TLR7, EIF2S2, GM2A, TNFRSF1A, LMAN2, PCBP1, DDX5, DPYSL2, ADCY7, CALR, MARCKS, EIF3E, MTPN, CALM2, CST3, LASP1, LYN, ELMO1, EIF3J, SPCS1, NAGA, EIF3K, ELF1, CLIC1, ADAP2, PAK2, PLD3, USP9X, CTSA, MANF, HEXB, B2M, SH3BGRL, ARHGAP21, PYCARD, SNX2, RPS4X, KLF6, ISCU, GRN, GRB2, GATM, LAP3, NFKBIA, SELPLG, RPS21, SDHB, TIPE2, NDUFB9, TRA2B, RPL8, CDC42SE1, CANX, IRF8, PDE3B, GNAI2, DYNLL1, MT-ND5, SEPTIN7, TMEM50A, JAK1, VDAC1, MTSS1, RPS18, C1QC, ADAM10, PSMB1, SLC7A7, BLNK, ARHGDIA, RPLP2, ACTB, RPS11, ENTPD1, HAVCR2, RPS15, CSF1R, FSCN1, UBXN1, PPIG, NR3C1, MGAT1, RPL18, YBX1, RBX1, CLTA, HNRNPL, CYTH4, CAPZA2, SEC11A, COX4I1, SYNGR2, MERTK, SDCBP, VCP, SMARCA5, EEF1D, SALL1, CLTC, TLN1, MTDH, SF3B1, GALNT1, RPS6, MAF, HNRNPH3, ALOX5AP, PNRC1, PTPN6, RBM39, NEK6, FMNL3, SPCS2, YWHAE, PNISR, CD83, UQCRB, RPL3, ERP44, ARID1A, CALM3, DOCK10, COX8A, SERINC3, FCGRT, ARHGAP12, FAU, CCT8, TMCO1, P4HB, SRRM1, ZFR, NDUFV3, CFL1, WASF2, PRR13, MDH1, GMFG, HNRNPU, MSN, RPL18A, TM9SF2, RABAC1, LITAF, CHD7, DNAJA1, HSP90AB1, SUB1, EIF3H, KPNB1, UBB, EIF5B, TMEM9B, PSAP, ZFP36L1, TXNIP, PTBP1, RPN2, NONO, LCP1, SEC11C, DDIT4, PICALM, RPL26, ATP2C1, ITM2C, BTG1, DDX17, IL6R, RPS9, PUM2, C1QB, OAZ1, CCDC47, ATP2B1, EPB41L2, RPL5, TPT1, RTN4, HSBP1, NDUFB4, MEF2A, RPL22, LUC7L3, PDIA6, ZFAND6, SRP14, PHIP, SLC25A4, GPR34, CD180, EIF1B, AXL, OS9, PMEPA1, CAPZB, RRBP1, SLC3A2, RGS10, FRMD4A, LIPA, SLCO2B1, LAMP1, SSR2, VDAC2, PSMA7, NUCLEOLIN, PTTG1IP, AFTPH, ITGB1, YWHAB, COTL1, DDX3X, EVL, SRRM2, PLXDC2, NCKAP1L, PDIA3, SERBP1, CTSS, EP300, SSR1, BCLAF1, RPS10, HINT1, SERP1, M6PR, PIK3AP1, RAB1A, BCAP31, PSMC2, DOCK4, FGL2, TSPAN3, CCT4, TRAM1, CD37, COPA, ERP29, TALDO1, SNX3, EMC7, PIK3R1, RPL11, CCND1, ARF4, TBXAS1, RNF13, RPS12, IER3, BIN2, EIF3D, P2RY13, LRP10, TMEM59, PABPC1, SLC7A8, ZFP36L2, APBB1IP, ARPC2, SLC8A1, TREM2, ACTR2, C3AR1, CLK1, CSNK1A1, MBNL1, STX7, HERPUD1, MACF1, GNAS, JMJD1C, PTP4A2, PLD4, SMAP2, ZEB2, EIF1, RPN1, INPP5D, MEF2C, LAMP2, CD74, PSME1, TYROBP, RPL7, FKBP5, ATP6V1G1, RPL10A, RPL35, CSDE1, PLEK, CHMP2A, MFSD1, BASP1, IVNS1ABP, RGS2, CTSB, LPCAT2, CAPZA1, HNRNPM, HMGB1, CYFIP1, PSMC5, BIN1

Column: 41467_2022_31388_MOESM16_ESM.xlsx-Mouse-regulatoryGene
Caption: conserved TFs were identified for microglia functions such as SPI1 and IRF8 (Supplementary Data **13**)  Supplementary Data 13
Genes (30): ELK3, ZNF706, ZFP36L1, TAX1BP1, MEF2C, SUB1, LITAF, ZEB2, IKZF1, SPI1, JUN, MEF2A, HMGB1, BCLAF1, ATF4, MAF, ELF1, EGR1, ZFP36L2, PLEK, FOSB, SON, NFE2L2, ARID1A, IRF8, YBX1, ZFHX3, CNBP, KLF6, FOS

Column: 41467_2022_31388_MOESM16_ESM.xlsx-Mouse-targetGene
Caption: conserved TFs were identified for microglia functions such as SPI1 and IRF8 (Supplementary Data **13**)  Supplementary Data 13
Genes (583): FCER1G, TMBIM6, NEDD8, RAN, SLC3A2, RPS4X, MAPRE1, NDUFB4, ATP8A1, BZW1, SLC38A2, HSP90B1, BLNK, MEF2A, CALM2, DDX3X, DYNC1I2, SCARB2, EIF4G2, MACF1, EIF3H, SERBP1, TAX1BP1, PPT1, LMBRD1, RAB7A, IVNS1ABP, PSMB2, ATP2C1, LITAF, LGMN, LAMP1, GM2A, PNN, NFE2L2, PPP1R12A, PPP1R9A, PSMC2, RAP1A, FMNL3, RPS12, TMEM147, SDCBP, UBL3, PSME1, TNFAIP8, PTPRC, PUM2, SKAP2, CALM1, RPS21, RPS20, RPL3, CELF2, RPL34, ALOX5AP, RSRC2, RPS11, TCF4, SLC1A3, SDF4, VDAC2, KLF3, MBNL1, TBCB, RPS19, SSR2, HERPUD1, HNRNPU, RAB2A, ACTG1, TCF25, SEPTIN7, NPTN, TMED10, EMC7, BASP1, HM13, RBM5, SMAP2, SUB1, CYBA, TMCO1, SLC7A7, JUN, ACTR3, SRSF3, PTPN6, RPS23, LIPA, LPCAT2, PCMT1, TM9SF2, CALR, ADAM10, CALM3, CX3CR1, RPN1, TM9SF3, NFKBIA, EVI2A, TMEM59, SLC25A3, PDIA3, RPS15, PPIB, WSB1, GTF2B, CYFIP1, C1QB, SNX3, NEK6, RHOA, SIPA1, LRP10, JUND, CD83, PAIP2, ATP1A1, RPL13A, SAT1, NDUFB10, CAPZA1, VCP, MRFAP1, TBXAS1, RAB8B, RGS2, TMBIM4, NDUFB9, PACSIN2, RTF1, RBX1, UBXN4, UBA52, DYNLRB1, RPS5, ARPC1B, NDUFB11, SDHB, BIN1, CSNK1A1, CST3, WASF2, RPLP2, RPL36AL, GABARAPL2, ELF1, CDC42SE1, CDC50A, RPS17, TGFBR2, DAD1, MERTK, OS9, TNFRSF1A, COX4I1, PSMD14, TIPE2, NPC2, GALNT1, LPXN, CCT5, KMT2E, PRR13, M6PR, MAT2B, RPN2, PSMA7, CHCHD2, PABPC1, CREG1, ARHGAP12, ZRANB2, NDUFC2, RPS27A, MYL6, MTDH, ARL6IP5, STX7, PEA15, TLR7, MSL1, ERP29, ARPC5, ISCU, U2SURP, CTSB, DDX17, MORF4L1, PYCARD, BCLAF1, SPCS2, ATP6V1G1, SRSF10, CNDP2, PRKAR1A, LAPTM5, EIF5B, MANF, CORO1A, KLF2, CD63, IMMT, SLC25A4, PAFAH1B1, HPGDS, CCT4, CANX, UBC, EIF4H, EIF3E, GRB2, GLUL, LMO2, MATR3, GATM, MSN, TPM3, NDUFV3, CIRSR, CLK1, TMEM60, SNX2, CD37, ETFB, SAMSN1, COX6B1, QKI, RPL18, NOP10, NDUFA13, ELMO1, CLTC, EEF2, OAZ1, IKZF1, CAPZB, DDX39B, BRD2, CCT8, MYCBP2, CTSS, G3BP2, KLF6, ARF4, DUSP1, HSP90AB1, FAM32A, PCNA, CD74, SLC25A5, RPL35, ODC1, HSPA8, BIN2, IL6R, NDUFA8, RPS3, MEF2C, ENTPD1, HSPA5, PNISR, TUBB, RPS13, PNRC2, PSMA6, ATF4, RPL12, RRBP1, CHMP2A, PAPOLA, P2RY12, DUSP6, CTSC, SLCO2B1, TIMP2, C3AR1, RAC1, THOC2, GPX4, RPS18, PPP3CA, COX7A2L, YBX1, YWHAB, RPL8, AHSA1, DDIT4, CSTB, CAPZA2, COTL1, HNRNPH1, SEC11A, CTNNB1, GNAS, CDC42, SMDT1, EIF5, PSENEN, SEMA4D, PMEPA1, IL6ST, UNC93B1, LAP3, ASAH1, PTMA, CLTA, PSMB1, MCL1, MARCKS, TMED9, HSBP1, SPCS1, RPLP0, ZFAND6, HINT1, TAGAP, TMEM50A, HAVCR2, AIF1, PLEK, RPL22, HNRNPA2B1, VAPA, TUBB4B, RPL26, CD81, RGS10, CYTH4, GGNBP2, RAB14, PPIA, CACYBP, GNS, NUCLEOLIN, UQCRB, CD53, GNG5, CLIC1, GPR34, RTN4, DNAJB1, CD14, PTBP1, NDUFS7, YPEL5, CTSZ, GADD45B, RBM25, RIN2, SSR3, FSCN1, ZFAND5, ARF1, EIF1, ITGB2, YWHAG, SYF2, SLC9A9, KCTD12, NPM1, SNX5, PICALM, NDUFS8, SYNGR2, TYROBP, RNF13, RABAC1, PTTG1IP, TSPAN14, PDAP1, PNRC1, PSMB4, RPS6, JMJD1C, HEXB, ITM2B, COPA, SEC11C, HSP90AA1, FAU, ITM2C, BRI3, RPLP1, SERINC3, TNRC6A, RPS10, PLXDC2, EVL, PTP4A2, ARPC5L, RPL36, SEC62, TSC22D3, TRAM1, IK, SERF2, PSAP, NDUFA11, SALL1, BTG2, PDE3B, MTPN, CCDC47, SRI, AFTPH, RPL10A, PSMC5, ATP6V0B, DHRS7, C1QC, LCP1, ACTR2, ZCRB1, SUCLG1, EEF1B2, RPL7, PFDN5, RPS3A, ZFP36L2, CYRIB, UBB, IRF8, ATP6V0D1, GRN, PIAS1, GNAI2, EIF3D, PLEKHO1, LMAN1, FRMD4A, RPS8, RPL5, SRSF5, RPS27, WDR1, ATP6AP2, EGR1, PREX1, SOD1, SPRED1, COPS2, C1QA, PPP1CA, RPL31, RBM39, TECR, P2RY13, NDUFA12, SRRM2, TMEM9B, SF3B1, NONO, SNW1, RPS9, KDELR1, SDF2L1, SRGAP2, MDH1, OSTF1, CD180, APBB1IP, EIF2S2, PPP2CA, ARHGDIA, SSR4, ADCY7, TXNIP, CTSA, MGAT1, RPL27, SRP14, SUMO1, DAZAP2, HMGB1, CTTNBP2NL, TALDO1, ACTB, VDAC1, GPX1, LYN, APOE, MT-ND5, TMCC3, YWHAE, GAPDH, SRSF7, MAF, COX6C, EIF3K, RPL35A, GMFG, JAK1, TREM2, PFDN2, HSPD1, G3BP1, NDUFS4, EEF1D, EEF1A1, IFNGR1, YWHAH, RPL11, RGS1, EIF4A3, TPT1, EIF4E, CSF1R, NDUFB7, DDX5, ZEB2, PRDX2, RPL18A, IER3, ZNF706, CFL1, FCGRT, ARHGDIB, NR4A1, FMNL1, NR3C1, REEP5, PLD4, P4HB, TMED2, MAT2A, ZFHX3, ZFP36L1, HNRNPK, PCBP1, ARL6IP1, TSPAN3, RAB1A, RPS26, ATP2B1, HNRNPM, SPI1, BCAP31, NCKAP1L, RPL37A, SKIL, CKB, PSMD7, PLD3, CCND1, ARID1A, PEPD, SRRM1, LAMP2, UBXN1, PDIA6, BTG1, TLN1, CWC15, TRA2B, KRTCAP2, B2M, SRSF11, COX8A, DOCK10, UBE2L3, DNAJA1, RTN3, DYNLL1, FUS, CCT2, EPB41L2, LUC7L3, ERP44, P4HA1, VMP1, LY86, APP, MFSD1, EIF1B, CHD7, RPL32, CNPY3, INPP5D, ID2, SELPLG, ARPC2

Column: 41467_2022_31388_MOESM16_ESM.xlsx-BlindMoleRat-regulatoryGene
Caption: conserved TFs were identified for microglia functions such as SPI1 and IRF8 (Supplementary Data **13**)  Supplementary Data 13
Genes (25): CSDE1, ZEB2, CCDC88A, ZNF706, MEF2C, LITAF, PLEK, NFE2L2, SFPQ, ARID1A, IKZF1, TAX1BP1, MEF2A, SPI1, FLI1, BCLAF1, ELF1, ZFHX3, NFIA, ZFP36L1, ELK3, ZFP36L2, IRF8, MAF, KLF6

Column: 41467_2022_31388_MOESM16_ESM.xlsx-BlindMoleRat-targetGene
Caption: conserved TFs were identified for microglia functions such as SPI1 and IRF8 (Supplementary Data **13**)  Supplementary Data 13
Genes (435): G3BP2, RPS27A, RAD21, EP300, NEDD8, BCLAF1, CLTA, SPCS1, PCDH9, RPL27, ARHGDIA, HNRNPL, CHCHD2, PREX1, BIN1, ATP6V0D1, CDC50A, RPL18A, RIN2, RAB1A, TPM3, GPX1, EMC7, RPS15, BCAP31, HAVCR2, ATP1A1, TMEM50A, PNRC1, TRAM1, NDUFA8, BRI3, CD37, SAT1, EIF2S2, MTDH, SLC7A8, RPN1, ITM2B, CTSZ, SRGAP2, AXL, GPX4, SIPA1, COX7A2L, SUCLG1, RPS17, PTBP1, IER3, AIF1, RPL37A, RB1, PICALM, SLC7A7, UBA52, SDHB, ARPC2, ELF1, BRD2, LAMP2, PFDN5, LCP1, IL6R, DDX5, FAU, PRDX2, SLCO2B1, ITM2C, LMBRD1, CCT5, NDUFV3, LMAN2, KHDRBS1, SKAP2, ACTR2, UBC, NDUFB9, ATP6V0B, HERPUD1, PAPOLA, MEF2C, TIMP2, SPRED1, TMED2, PSENEN, RPS3, CSNK1A1, TMCC3, VPS29, ATP2B1, ARL6IP1, C1QC, COX6C, CCDC47, CD83, RPN2, DNAJA1, CLIC1, ZEB2, DOCK10, CYFIP1, FRMD5, ARL6IP5, ASAH1, NONO, GRN, PAFAH1B1, PPP1CA, KLF3, SERF2, PLXDC2, CTSC, CAPZA1, RPL26, RPL7, PTTG1IP, RPS6, NDUFB4, CSF1R, SRRM2, ELMO1, CD74, FGL2, LRP10, PTPN6, CDC42SE1, P2RY12, GRB2, CHMP2A, CELF2, DAD1, SNX5, SDF2L1, NDUFA11, DYNLRB1, EVL, CTSS, GPR34, SDCBP, FCGRT, MERTK, CNPY3, COX8A, ARF1, MANF, LMAN1, ZFAND5, YWHAH, CTSB, RBM39, PA2G4, TMCO1, CX3CR1, CFL1, COX6B1, PLEKHO1, M6PR, MAP7D3, MTSS1, HSP90B1, PABPC1, TMED10, CLTC, NCF4, PSMB4, CD53, KMT2E, RPS9, TIPE2, APOE, ALOX5AP, CANX, P2RY13, RPL22, LPCAT2, PPP3CA, HNRNPM, ADD3, RABAC1, PSMA6, NIPBL, P4HA1, DDX17, NFE2L2, ISCU, GALNT1, SEC62, PSME1, GM2A, CHD7, GATM, WDR1, SMDT1, ATP8A1, EIF3F, UQCRB, COTL1, WASF2, TLR7, NDUFS8, CORO1A, KDELR1, OSTF1, PAIP2, QKI, TLN1, RAB2A, PDE3B, SPI1, NDFIP1, TMEM147, MSN, ARHGDIB, ZFP36L1, RPL5, MATR3, TREM2, DPYSL2, FAM32A, APBB1IP, PTAFR, PPP2R5C, IKZF1, CDC42, UBXN4, PDIA6, MYH9, LMO2, ATRX, PSMA7, SNX13, RRBP1, CYRIB, SNX3, EIF3H, RPS5, CCT8, SORL1, CTSA, ZFR, CTTNBP2NL, RPL11, BLNK, SYNGR2, PRKAR1A, LPXN, MRFAP1, GABARAPL2, MORF4L1, IVNS1ABP, SSR3, CCND1, NDUFC2, HNRNPK, CALR, NAGA, NDUFS4, OSTC, ID2, MAT2A, LAPTM5, SSR2, PHIP, PSMB1, SEC11C, CAPZA2, EIF1, EIF4G2, HPGDS, ACTR3, MDH1, RAB31, PMEPA1, C1QA, RPL31, MBNL1, RPL10A, ITGB2, SRSF3, YWHAB, RPS4X, UBXN1, DDX3X, CKB, HNRNPD, PPIG, RAC1, TNFRSF1A, RHOA, LITAF, FMNL1, B2M, SLC25A5, ERP29, IFNGR1, ARID1A, CTNNB1, PLD3, ENTPD1, NFE2L1, PDIA3, UNC93B1, ADAP2, DDIT4, PRKCB, SERINC3, CSDE1, RPLP2, RAP1A, PSMB2, PSMC5, IK, HNRNPU, JMJD1C, CAPRIN1, LY86, HSP90AB1, KLF6, TM9SF3, SEPTIN7, RAB14, GMFG, TMBIM4, PTMA, PPP1R12A, CYBB, MEF2A, SRRM1, JUND, LYN, TM9SF2, CYTH4, STX7, EIF3K, NEK6, PDIA4, FSCN1, PSAP, CCDC88A, NPTN, C1QB, UBE2L3, RGS10, HINT1, PAK2, UBL3, NCKAP1L, PRR13, LGMN, LIPA, RPS21, HM13, DYNLL1, SLC8A1, HSPA5, RPS10, C3, EVI2A, NPC2, EEF1A1, TSPAN14, OS9, PTP4A2, KPNB1, INPP5D, PYCARD, IL6ST, TSPAN3, CYBA, CCT4, SEC11A, PACSIN2, MSL1, ZNF706, SDF4, SF1, TPT1, RPL18, CST3, MGAT1, TYROBP, ABR, FRMD4B, C3AR1, ATP1B1, REEP5, TNFAIP8, PEA15, ERP44, DOCK4, EIF4H, RGS2, RNF13, SSR1, RPL8, PLEK, PTPRC, TMEM9B, VCP, TALDO1, KRTCAP2, MAPRE1, EEF2, HEXB, FMNL3, COX4I1, PEPD, ZFP36L2, PPIB, ZFHX3, ADAM10, CD14, FLI1, SFPQ, CAPZB, TAX1BP1, CD63, PIK3AP1, EEF1D, KCTD12, YWHAG, JAK1, MAF, RPS20, IRF8, TGFBR2, LAMP1, DYNC1I2, IRF2BP2, HSBP1, SELPLG, RPS23, ATP6AP2, NDUFB10, VAPA

Column: 41467_2022_31388_MOESM16_ESM.xlsx-Chinchilla-regulatoryGene
Caption: conserved TFs were identified for microglia functions such as SPI1 and IRF8 (Supplementary Data **13**)  Supplementary Data 13
Genes (19): SUB1, SPI1, MEF2C, CCDC88A, ZNF706, FOS, IRF8, FLI1, SON, MEF2A, HMGB1, CSDE1, ATF4, SFPQ, ZFP36L1, MAF, ZEB2, ST18, IKZF1

Column: 41467_2022_31388_MOESM16_ESM.xlsx-Chinchilla-targetGene
Caption: conserved TFs were identified for microglia functions such as SPI1 and IRF8 (Supplementary Data **13**)  Supplementary Data 13
Genes (266): TAX1BP1, CSNK1A1, ATP8A1, EEF1A1, RPS20, EPB41L2, PPT1, COX6C, YWHAH, IK, PSMC5, RPS3, NFKBIA, CAPRIN1, PSMB2, ITM2B, ARF1, RAB14, SDCBP, ACTR2, BCLAF1, RABAC1, LAMP2, DPYSL2, HSBP1, DOCK10, MANF, NFE2L2, WSB1, SCARB2, CSDE1, SLC3A2, RPS27, RIN2, FKBP5, NDFIP1, APOE, SPCS2, ARHGAP12, SLC25A4, EIF5, HSP90AA1, SRGAP2, EIF3H, SLCO2B1, RPL34, HNRNPD, PNRC1, ACTB, PNN, PTMA, JUND, COX6B1, IMMT, SNX13, DAZAP2, ASAH1, HSPA8, TUBB, VMP1, AFTPH, OAZ1, RPS27A, CDC50A, PSMD14, PAPOLA, PRPF40A, COTL1, NCKAP1L, TMCC3, ATRX, PRDX2, HNRNPU, SAMD12, NIPBL, EEF2, NDUFA12, VDAC1, RPS18, NDUFA8, GNS, DDX17, HAVCR2, RPL18, PABPC1, CYBA, NOP10, SORL1, RAD21, USP9X, ATP2C1, RBM39, MAT2A, GLUL, LYN, G3BP2, ITGB2, PLD4, IRF2BP2, MSL1, COX8A, ODC1, WDR1, PCBP1, FSCN1, SLC9A9, LAMP1, ARHGAP21, RPS4X, PMEPA1, EIF2S2, UBA52, PLXDC2, NUCLEOLIN, APP, EVL, CKB, ISCU, MYCBP2, RDX, PIK3AP1, BLNK, PREX1, PIK3R1, ARL6IP1, TMTC2, RB1, P2RY12, CD14, ENTPD1, TM9SF3, GNB1, SMARCA5, OS9, NDUFV3, SPRED1, RBM25, LY86, C1QB, BLOC1S1, FRMD5, IKZF1, KLF6, HNRNPA2B1, MERTK, SRSF5, RPLP2, CALM3, SLC8A1, TMCO1, ELMO1, FAU, LASP1, PAK2, PPP1R9A, MTSS1, CCT8, CLTC, SRP14, YWHAB, TSC22D3, EEA1, PLD3, ADAP2, RPL22, HSP90AB1, PTPRC, CYBB, HNRNPH3, ARPC1B, SYNGR2, SUB1, MFSD1, NEDD8, PTP4A2, HNRNPK, TPM3, RPS9, MBNL1, TRA2B, RTN3, TCF4, U2SURP, PPIG, GALNT1, RBPJ, BASP1, LIPA, TMEM131, RPLP1, HMGB1, NDUFC2, RPL36AL, SAT1, ZFAND6, NR4A1, VCP, CLTA, MACF1, RPL11, NDUFB9, RNASEH2B, RPL35A, TMED10, PTPN6, CDC42SE1, PCDH9, HINT1, RAB2A, DOCK4, RSRC2, PAFAH1B1, CX3CR1, YWHAE, CCT5, CALR, ARL6IP5, HSP90B1, CFL1, MTPN, RPL12, NPTN, CDC42, ATP6AP2, TMEM59, IL6R, BTG2, CYRIB, FRMD4B, PICALM, INPP5D, IFNGR1, MORF4L1, RPS12, SEC62, LPXN, RABEP1, EIF3J, MAT2B, SKAP2, SLC4A7, PRKCB, SEMA4D, SNX3, DDX5, GPR34, SLC1A3, TLN1, TMEM9B, FRMD4A, ATP1B1, SMDT1, RPS15, DNAJA1, ZFR, RNF13, BRD4, PPP3CA, SKIL, CALM1, PSAP, RTN4, SLC25A5, DOCK8, CSF1R, SRSF11
